Paper: PMC4501432
Gene lists read by software from the paper's tables and supplementary files (Rummagene). Names were converted to human gene symbols, whatever the organism studied; row order is not kept.

Column: NIHMS63419-supplement-Supp_Info.pdf-0-Protein_name
Caption: irradiated cells while abundance of U1 and U4 snRNP-SFs was not significantly affected (E.D.fig1d; **S.I. table1**)
Genes (42): PDIA3, SSB, EIF2S1, CUTA, ACADVL, TMUB1, PGM3, COL6A3, YBX3, COPZ1, TIMM10, MRPS22, PCNA, CLPP, EDF1, COL6A2, TIMM9, P3H3, NAGK, HGSNAT, ATP5MG, PTGES2, CISD1, HSPG2, LRRC47, DERL2, PRSS3, COL6A1, CTSK, CRYAB, CHMP1A, DDB1, OLA1, SUCLG1, APOO, ZC3HAV1, TIMM44, MRPS17, FUS, POGLUT3, HSPB1, H1-4

Column: NIHMS63419-supplement-Supp_Info.pdf-1-Protein_name_Average_fold_change_in
Caption: irradiated cells while abundance of U1 and U4 snRNP-SFs was not significantly affected (E.D.fig1d; **S.I. table1**)
Genes (43): YARS1, PGD, BTF3L4, TPM1, SERPINB1, MAPRE1, LRPPRC, MRPL23, EMILIN1, RAC2, MECP2, PDHA1, OGDH, IDH3A, DLD, MRPS18A, DLST, PDLIM4, ALDH18A1, PTCD3, MRPS7, LETM1, PNKD, PPFIBP1, PCK2, COPG2, KPNA3, SNX1, RPS27L, MRPS34, EXOC8, PMVK, PNPLA6, ECH1, MT-ND1, SDHA, ROCK2, PURA, FKBP10, SRSF7, HADHA, MRPL4, FECH

Column: NIHMS63419-supplement-Supp_Info.pdf-2-Protein_name
Caption: irradiated cells while abundance of U1 and U4 snRNP-SFs was not significantly affected (E.D.fig1d; **S.I. table1**)
Genes (45): DPP3, ADD1, CCT4, KIAA1217, H1-5, TAGLN, ITPR3, MYO1E, CCDC50, MRPS26, SLC25A6, ACTBL2, PDHB, CDC42EP2, RANBP2, EZR, ANKRD13A, SCCPDH, PGM1, DLAT, NARS1, CTSL, RAB5A, CSRP1, ATP5PD, MRPL40, SIPA1L1, MT-ATP8, MTX3, TKT, APPL2, UBE2M, SPECC1L, NAA50, MRPL24, SLC25A5, NDUFA10, PSAT1, AKR7A2, ADD3, MANF, GCN1, ACAT1, APC2, MTHFD1L

Column: NIHMS63419-supplement-Supp_Info.pdf-3-Protein_name
Caption: irradiated cells while abundance of U1 and U4 snRNP-SFs was not significantly affected (E.D.fig1d; **S.I. table1**)
Genes (46): PMM2, PDXK, NIBAN2, HSPA9, PGRMC2, TXNDC17, NIPSNAP1, ERO1A, ATP6V1F, RPL26L1, APEX1, HADHB, FKBP9, ACSL3, EXOG, ALDH1L2, MRPS23, DENR, NONO, YBX1, COXFA4, ETHE1, MTDH, CCT7, MIF, SCAF11, P4HA1, GMPS, GLS, LACC1, RPL30, AGPS, MTHFD1, TPM3, SPATS2L, SRP72, SLC25A1, RANGAP1, NPC2, TXNDC12, MRPL50, RPS15, CARS1, LONP1, HINT2, SMARCA1

Column: NIHMS63419-supplement-Supp_Info.pdf-4-Protein_name
Caption: irradiated cells while abundance of U1 and U4 snRNP-SFs was not significantly affected (E.D.fig1d; **S.I. table1**)
Genes (41): CAST, DNAJC11, DAP3, RABL3, HP1BP3, FSCN1, MRPL48, NUP98, SQOR, CHMP2A, SMC1A, GANAB, GRN, HSPA4, TXNL1, DPYSL2, UBA1, RTCB, RCN3, BLVRB, NPEPPS, SYNPO2, AIFM1, NOC3L, MICU1, KGD4, MCU, COA3, RPS3, ARMC10, TTC29, BCL2L13, PTPN11, EHD1, ANXA6, G3BP1, COPA, ESD, DIABLO, TMPO, DTYMK

Column: NIHMS63419-supplement-Supp_Info.pdf-5-Protein_name
Caption: irradiated cells while abundance of U1 and U4 snRNP-SFs was not significantly affected (E.D.fig1d; **S.I. table1**)
Genes (44): LARS1, NOL6, SSRP1, COPS6, MACROH2A2, RPS29, HNRNPL, CIRBP, IFI16, HMGA2, NANS, RBM39, PSME1, MMGT1, VPS35, RNPEP, GSN, WARS1, EIF4G2, TARS1, DCTD, PRKCSH, ATP5PO, DPYSL3, LDHA, SDHB, LASP1, HEATR9, ALDH1L1, IGF2BP2, CALD1, RBM3, SERPINH1, RIC8A, H1-2, RAB8A, MDH2, ARMCX3, LYPLA2, CORO1B, RMDN2, ARL2, MGMT, P4HA2

Column: NIHMS63419-supplement-Supp_Info.pdf-6-Protein_name_Average_fold_change_in
Caption: irradiated cells while abundance of U1 and U4 snRNP-SFs was not significantly affected (E.D.fig1d; **S.I. table1**)
Genes (43): MRPS15, FAU, ARL8A, EIF2AK2, DNAJA1, PLIN3, TUFM, OTUB1, VPS26A, MAPK1, FH, ATP5F1B, SFPQ, COPB2, PRDX2, RMDN3, MICU2, TBL2, USO1, PDCD6IP, UGGT1, PDZD11, WDR1, DNAJC10, SRSF9, EIF3A, DECR2, RAB18, FHL2, TOR1AIP1, SMC3, NUCLEOLIN, PDAP1, TUBB6, ALDOC, RPL38, PSMC1, MYO1D, XPO1, GNPNAT1, PLS3, TMEM109, AFG2B

Column: NIHMS63419-supplement-Supp_Info.pdf-7-Protein_name_Average_fold_change_in
Caption: irradiated cells while abundance of U1 and U4 snRNP-SFs was not significantly affected (E.D.fig1d; **S.I. table1**)
Genes (43): RPS12, TXNDC5, ACTN1, RPL35A, PGK1, MAVS, MACROH2A1, VPS29, ATP5F1D, ESYT1, NAT14, ZYX, DCTN3, PRDX3, STAT1, PAFAH1B2, XRCC6, FAM162A, MTCH1, AFG3L2, TUBB, GLB1, HK1, MARCKS, ARF4, LMCD1, TOMM40, GPX1, ANO10, HSPD1, IMMT, MRPL9, PEBP1, NME3, ACAA2, GSTK1, ABCF1, ACTR2, SEPTIN7, SLC25A13, TPM1, RPS7, KHDRBS1

Column: NIHMS63419-supplement-Supp_Info.pdf-8-Protein_name
Caption: irradiated cells while abundance of U1 and U4 snRNP-SFs was not significantly affected (E.D.fig1d; **S.I. table1**)
Genes (46): TIMM21, RPL29, VARS1, DUSP3, CTSA, PKM, SUPT16H, FLNC, MOGS, UCHL3, HSP90B1, PITRM1, ANXA1, ITGAM, SYNPO, RCN1, RHOT2, SAR1A, CDO1, FAM180A, COX20, CYB5A, VIM, NDUFB6, PDIA6, CTSD, PPA1, H1-0, P4HB, PA2G4, DCTN5, KRAS, GM2A, C1QBP, RPS19, PLOD1, PDIA5, MRPL58, NIPSNAP3A, CAP1, OSTF1, S100A4, DDX1, BTF3, KPNB1, ATP5F1C

Column: NIHMS63419-supplement-Supp_Info.pdf-9-Protein_name_Average_fold_change_in
Caption: irradiated cells while abundance of U1 and U4 snRNP-SFs was not significantly affected (E.D.fig1d; **S.I. table1**)
Genes (40): MRPL47, GHITM, EIF3I, MRPS25, RPS5, USP9X, APOBEC3C, ATXN2L, TMOD3, VAT1, OXA1L, PSAP, P3H1, SERPINE2, CENPB, USP14, NDUFA7, CALR, RPS8, SSR3, NDUFB10, SRSF1, EEF1D, GAA, HSP90AB1, LGALS3, SND1, ATP5PB, SCFD1, H1-1, PXDN, SLC25A12, SYNE1, CTSB, SOD2, ALDOA, ACTR3, GBP1, PARP1, NENF

Column: NIHMS63419-supplement-Supp_Info.pdf-10-Protein_name
Caption: irradiated cells while abundance of U1 and U4 snRNP-SFs was not significantly affected (E.D.fig1d; **S.I. table1**)
Genes (43): PEA15, SERPINB6, ARCN1, MRPL22, FLNA, AK3, MRPL49, PHLDB1, MFGE8, PRDX6, FKBP3, YWHAZ, ATP5F1A, VASP, HNRNPK, SPANXB1, NUTF2, HSPE1, RPS23, MRPL11, GSTP1, CROCC, RPS9, NNMT, PSIP1, AP3B1, TOMM70, ARHGAP1, MICOS10, RARS1, MTPN, ETFB, PARK7, TUBB3, ACTN1, MRPL13, COMMD3, GOT2, CENPC, SUB1, H1-3, RPS10, DSTN

Column: NIHMS63419-supplement-Supp_Info.pdf-11-Protein_name
Caption: irradiated cells while abundance of U1 and U4 snRNP-SFs was not significantly affected (E.D.fig1d; **S.I. table1**)
Genes (39): COPE, MRPL19, CTSC, MAP4, AP2A2, GNL3, NIPSNAP2, PARVA, TLN1, SCO1, CNPY4, SH3BGRL, PHPT1, AK4, CHCHD6, CNPY2, TRIOBP, PYGB, HDLBP, EMC1, CBR1, PPP1CB, HSP90AA1, EWSR1, PPIB, CYB5R3, RRP12, CRABP2, KLC1, H4C1, TPM3, CAPZA1, NEXN, NSF, RAB2A, RUVBL2, EMD, CHCHD3, TMEM205

Column: NIHMS63419-supplement-Supp_Info.pdf-14-Protein_name
Caption: irradiated cells while abundance of U1 and U4 snRNP-SFs was not significantly affected (E.D.fig1d; **S.I. table1**)
Genes (41): RAB1B, DHCR24, LEMD3, GNB2, SWAP70, PPIF, AARS1, PTGIS, CNN2, ANKFY1, GAPDH, PRDX4, MRPL43, GBA1, TBCA, STOML2, RAB5C, YWHAQ, GDI2, FIS1, RPS20, GPI, SEC31A, ACTG1, RPL3, RPS11, IFIT5, UBTF, TMPO, SAFB2, TPD52L2, SNX9, RDH11, SPTBN1, RPS21, UGDH, CARD19, PCBP2, TAX1BP3, PDIA4, PABPC1

Column: NIHMS63419-supplement-Supp_Info.pdf-15-Protein_name_Average_fold_change_in
Caption: irradiated cells while abundance of U1 and U4 snRNP-SFs was not significantly affected (E.D.fig1d; **S.I. table1**)
Genes (40): EIF4G1, SYNM, TPT1, TCP1, PNPO, HNRNPH1, FKBP8, FLNB, RPL10, ACIN1, PALM2AKAP2, STX2, ATP5MK, PCBP1, CAPZB, MRPL1, SOD1, MT-ATP6, LEMD2, RPS25, CZIB, CPNE1, TIMM50, HYOU1, ASPH, PIGS, LDHB, YWHAE, ACTN4, PRKAR1A, FKBP7, PDLIM1, HEXB, NME1, BANF1, EEA1, HSPA8, EIF1, ARL3, SFXN1

Column: NIHMS63419-supplement-Supp_Info.pdf-16-Protein_name
Caption: irradiated cells while abundance of U1 and U4 snRNP-SFs was not significantly affected (E.D.fig1d; **S.I. table1**)
Genes (42): DBN1, LPP, ATAD1, GPX4, RAI14, MT-CO3, NDUFB11, RPL19, TFAM, MYO1C, CAPNS1, COX7A2, STAU1, IKBIP, ANXA4, TSN, MGAT1, COPZ2, AK2, HSD17B10, RPL6, HACD3, NDUFA2, SRSF10, AKAP9, RSU1, MRPS11, HSPA5, PPIA, AFAP1, CDC42, NDUFS7, NDUFS2, HEBP1, PGLS, EXOC3, DEGS1, MCFD2, NEK7, H3C1, PTMS, RAB11B

Column: NIHMS63419-supplement-Supp_Info.pdf-18-Protein_name_Average_fold_change_in
Caption: irradiated cells while abundance of U1 and U4 snRNP-SFs was not significantly affected (E.D.fig1d; **S.I. table1**)
Genes (40): HMGA1, EXOC4, MAP1B, CYB5B, ARPC3, PSMD5, SUMF2, VPS8, PDCD6, PSMB1, AGA, MYL9, DBI, NDUFB8, DDRGK1, DEK, RIN1, NDUFS4, SURF1, PSMB8, RPS14, IARS2, SMARCA5, NDUFS3, NDUFB3, PRDX1, BAX, DST, CAMK2D, TUBB4B, PIN1, NQO1, AK1, MPRIP, S100A6, RPL9, DERL1, AP3S1, IMP4, RAB5B

Column: NIHMS63419-supplement-Supp_Info.pdf-19-Protein_name
Caption: irradiated cells while abundance of U1 and U4 snRNP-SFs was not significantly affected (E.D.fig1d; **S.I. table1**)
Genes (45): BAZ1B, SDF2, SEC23A, DGKA, UROD, NDRG1, COMT, SEPTIN11, RPL8, CMPK1, GMFB, ERP29, SAFB, H2BC11, ARPC5, VDAC2, SLC25A22, RAP1B, HNRNPA2B1, CAPN1, IQGAP1, PSMA6, SRSF3, DBNL, RPS13, RAB10, HNRNPA0, RHOG, TIMM17B, RTRAF, BCAP29, RYBP, GNS, CSNK2B, TMEM256, CYB5R1, GSTO1, ATP2A2, FKBP4, ABAT, SH3BGRL3, SEC22B, DYNC1H1, GLIPR2, PFN2

Column: NIHMS63419-supplement-Supp_Info.pdf-21-Protein_name
Caption: irradiated cells while abundance of U1 and U4 snRNP-SFs was not significantly affected (E.D.fig1d; **S.I. table1**)
Genes (41): PGRMC1, UBE2V2, GRHPR, TPP1, NDUFA12, PRKAR2A, LMAN2, SFXN3, MAP1LC3A, GNAQ, RAB14, RPS6, AP2A1, ACP1, NBAS, PSMB7, RPL15, COX5B, RAP1A, NDUFAB1, TOMM20, PC, PSMD8, G6PD, HNRNPUL1, SNRPA, UACA, UFC1, MT-CO2, ARPC5L, MYH10, MBOAT7, CPNE3, RPL24, RALB, TMEM43, MCM2, SBDS, TSPO, RPS2, GOSR1

Column: NIHMS63419-supplement-Supp_Info.pdf-22-Protein_name
Caption: irradiated cells while abundance of U1 and U4 snRNP-SFs was not significantly affected (E.D.fig1d; **S.I. table1**)
Genes (42): ATP13A1, RMND1, RER1, RALA, FTL, CCDC127, RNF170, CLIC1, SRPRB, NDUFB7, IDH1, RPL35, INF2, GOSR2, STX5, PPP1R12A, PPP1R9B, CBFB, MRPL14, HNRNPAB, UQCRB, S100A10, SLC25A3, SCP2, CKAP4, RPS24, CYCS, PSMA5, LAMP2, NNT, COX4I1, RAB6A, RRBP1, PSMD7, CLIC4, ANP32B, SURF4, RANBP1, ATP6V1A, NDUFB5, COX6B1, SNX12

Column: NIHMS63419-supplement-Supp_Info.pdf-23-Protein_name
Caption: irradiated cells while abundance of U1 and U4 snRNP-SFs was not significantly affected (E.D.fig1d; **S.I. table1**)
Genes (45): API5, RPN2, PSMD11, RAB27B, RPL13A, MYH14, HNRNPA3, COL5A2, CACNA1A, LACTB, PPP1CA, PPIH, PSMC3, DDAH2, CCT3, RPL21, COPB1, FAM120A, HDGF, SNAP29, RAD23B, AP2B1, SUN2, TMED10, RPL23, RBPMS, CAPZA2, SMARCAD1, ERLIN1, EEF1G, NDUFA9, ANP32A, ARPC2, HEXA, DPM1, TRA2B, OCIAD1, BCAP31, EMC8, UQCRH, PRDX5, MYL6, IPO5, PSMA4, CDK5

Column: NIHMS63419-supplement-Supp_Info.pdf-24-Protein_name
Caption: irradiated cells while abundance of U1 and U4 snRNP-SFs was not significantly affected (E.D.fig1d; **S.I. table1**)
Genes (44): MYLK, RIN3, UFL1, CSTB, UQCR10, CNOT12, OSTC, IARS1, RAB21, PRKRA, PEX14, ATP5ME, EFHD2, RPL22, LRRC59, ELOB, VDAC3, PSMA2, RPL23A, RPL17, KPNA1, COX5A, PHB2, MYO18A, RRAS2, C6orf120, TSLIG3A, RPN1, KIAA2013, EIF4B, LPXN, LAMTOR3, RNH1, GNG12, XPOT, DUT, PLGRKT, UQCRC1, STMN1, RPLP2, DNAJC7, VAPA, SLC12A9, ABCF2

Column: NIHMS63419-supplement-Supp_Info.pdf-25-Protein_name
Caption: irradiated cells while abundance of U1 and U4 snRNP-SFs was not significantly affected (E.D.fig1d; **S.I. table1**)
Genes (43): ERLIN2, TRIM25, CUL5, GNB4, DNM2, HM13, DECR1, RFTN1, NDUFS8, CLTB, DYNLRB1, AIMP1, ARHGEF2, G3BP2, MYOF, PDLIM2, HNRNPR, EMC4, NDUFA1, PAPSS2, PSMC5, COL12A1, CEP170, MCUR1, NSUN2, SAMM50, AP2M1, TUBA4A, H1-10, XRCC5, MPC2, CTSZ, COX6C, ALYREF, PSMA3, ATP5PF, COPS8, RPL11, RPL27, TMEM126A, LMAN1, UQCRQ, H2AC21

Column: NIHMS63419-supplement-Supp_Info.pdf-26-Protein_name
Caption: irradiated cells while abundance of U1 and U4 snRNP-SFs was not significantly affected (E.D.fig1d; **S.I. table1**)
Genes (42): SRP68, RAB35, CD99, RPL18A, U2AF2, NDUFA6, LAMP1, MAN2A1, CEBPZ, MT-ND4, MVP, MEST, TMED9, KHSRP, PDCD11, EMC2, PSMB6, SRP14, RPL13, SERBP1, PHB1, SPCS3, FKBP11, TMED1, PSMC2, UQCRC2, HMG20A, SOAT1, C5orf24, SLC16A7, PDCD10, UBR5, RPL14, STX7, NUMA1, ACO2, NDUFV2, RPL28, RRP1, TOP2A, SLTM, NDUFS5

Column: NIHMS63419-supplement-Supp_Info.pdf-27-Protein_name
Caption: irradiated cells while abundance of U1 and U4 snRNP-SFs was not significantly affected (E.D.fig1d; **S.I. table1**)
Genes (44): NDUFV1, PCOLCE, MGST1, PDLIM7, SNX18, VAPB, PSMD9, RPL37A, LAMTOR5, VAMP5, MRC2, FNDC3B, PFDN4, ZNF148, SLC25A24, RPL36, SLIRP, LMNB2, MAGT1, DDOST, YWHAG, TRAM1, SYNE2, SLC39A7, SERPINB2, PNO1, RAN, RPRD1B, CCT5, H6PD, STT3A, TNPO1, FARP1, PPP1CC, RPL32, B2M, GREM1, TMED2, GNAS, EIF4E, TMOD2, RPL10A, SLC25A20, REEP5

Column: NIHMS63419-supplement-Supp_Info.pdf-28-Protein_name_Average_fold_change_in
Caption: irradiated cells while abundance of U1 and U4 snRNP-SFs was not significantly affected (E.D.fig1d; **S.I. table1**)
Genes (41): GTPBP4, GPNMB, RPL18, APRT, PGAM5, SART1, SKP1, PTBP1, TXN, SPCS2, EMC7, IPO7, ITGB6, TP53BP1, FUBP3, EMC10, CCT6A, LAMTOR1, EBP, RAB22A, S100A16, UBE2I, DDX5, LAMTOR2, TOMM22, ILF3, RPL5, RPL12, EIF2S2, ADA, LMNB1, FTSJ3, NIBAN1, RPL7, MCM7, MYO1B, ATP6V1G1, LIMA1, PSMB5, SDCBP, YME1L1

Column: NIHMS63419-supplement-Supp_Info.pdf-29-Protein_name
Caption: irradiated cells while abundance of U1 and U4 snRNP-SFs was not significantly affected (E.D.fig1d; **S.I. table1**)
Genes (38): DYNLL1, STIM1, ITGA4, CTNNA1, FAM3C, U2AF1, CD81, BAG2, LAMTOR4, AHCTF1, RRAS, MYCBP, LRRN4CL, GPR107, SCAMP3, EHD2, DDX17, GNAI2, TOP2B, SNAP23, FAF2, KTN1, COTL1, STT3B, MTX2, KRTCAP2, CD63, POR, LOX, TM9SF4, CCT8, PPP1R18, UGP2, MRPL17, GOLGB1, EIF6, DYNC1I2, CAD

Column: NIHMS63419-supplement-Supp_Info.pdf-30-Protein_name_Average_fold_change_in
Caption: irradiated cells while abundance of U1 and U4 snRNP-SFs was not significantly affected (E.D.fig1d; **S.I. table1**)
Genes (44): ITGB1, ITPRID2, THY1, HSD17B12, PSMD10, SNRNP70, NDUFB4, TJP1, SEC13, MAP9, STX4, NOP56, PLCD3, CLDN11, STX12, TPM1, CLTC, HDGFL3, GNA13, MOXD1, NPM1, HEATR1, NOP58, SLC12A4, MAP7D1, SLC3A2, CTNND1, PIP4P1, PRAF2, NDUFS6, VAMP3, CLTA, SLC1A5, ILF2, TIMM13, PEX11B, ELAVL1, AIDA, RPL7A, SSBP1, TMCO1, STX8, GADD45GIP1, FAP

Column: NIHMS63419-supplement-Supp_Info.pdf-31-Protein_name
Caption: irradiated cells while abundance of U1 and U4 snRNP-SFs was not significantly affected (E.D.fig1d; **S.I. table1**)
Genes (44): FBL, SEC61B, PRNP, COL3A1, ERH, TMEM263, DPP4, GALNT2, SYPL1, TMED4, EPB41L2, PSMD13, SCARB2, AHNAK, MAK16, TM9SF3, DNTTIP2, DHX9, CCDC47, GBE1, NSA2, SUMO1, DKC1, NPC1, CSPG4, SLC39A9, NHP2, AFDN, PPP3R1, PDGFRB, FBLL1, VTI1B, JAG1, NCSTN, RBM14, PTGES3, NOC2L, RAP2B, SON, CCT2, HLA-A, PSMB4, NOP10, CRTAP

Column: NIHMS63419-supplement-Supp_Info.pdf-32-Protein_name_Average_fold_change_in
Caption: irradiated cells while abundance of U1 and U4 snRNP-SFs was not significantly affected (E.D.fig1d; **S.I. table1**)
Genes (40): RPL34, HLA-A, FAS, NUP107, FLOT1, ITGAV, HMGN1, LIN7C, MACROD1, ADAR, CBX3, FSTL1, MAN2C1, DLG1, CHP1, BLVRA, DSE, DNAJC13, NT5E, CD47, CACNA2D1, AHNAK2, RUVBL1, HLA-B, LMO7, MYADM, FLOT2, CYBRD1, DDR2, ITGB5, GLYR1, TFRC, GALK1, NDUFA8, SEC62, ANPEP, SPPL2A, DDX21, CD59, BSG

Column: NIHMS63419-supplement-Supp_Info.pdf-34-Protein_name
Caption: irradiated cells while abundance of U1 and U4 snRNP-SFs was not significantly affected (E.D.fig1d; **S.I. table1**)
Genes (45): XRN2, CAV1, POLR2H, HNRNPC, RSL1D1, MYBBP1A, MELTF, GAR1, MRTO4, MMP14, CAVIN3, NOP16, MRE11, WDR43, TCOF1, PPIL3, LAS1L, CACYBP, RPL7L1, TECR, GLG1, HNRNPM, CTNNA2, TRIP12, ATP1B3, SART3, PRRX2, ALCAM, MME, NIFK, TPR, MIDEAS, PEAK1, CAV2, PLPP3, RPF2, GOLIM4, NUCB1, LSM6, PES1, DDX50, CAVIN1, SPARC, RRS1, CAVIN2

Column: NIHMS63419-supplement-Supp_Info.pdf-35-Protein_name
Caption: irradiated cells while abundance of U1 and U4 snRNP-SFs was not significantly affected (E.D.fig1d; **S.I. table1**)
Genes (43): RBM28, TNS1, BCAS2, CDC5L, NOP2, GJA1, MT-ND5, DNAH7, RBM8A, SF3B1, RECK, SGCB, DDX24, LSM2, POLR2B, EIF4A3, EBNA1BP2, SNRPE, CCAR2, KRR1, SLC12A2, SUGP2, SNRPD1, WDR74, RAD50, MATR3, RALY, CHTOP, HNRNPH2, DDX18, TMEM119, KIRREL1, POLR2E, PUM3, ENPP1, BRIX1, PRKDC, MLF2, NIP7, PRPF19, SNRPD2, SMARCC2, TRIM28

Column: NIHMS63419-supplement-Supp_Info.pdf-36-Protein_name
Caption: irradiated cells while abundance of U1 and U4 snRNP-SFs was not significantly affected (E.D.fig1d; **S.I. table1**)
Genes (22): EFTUD2, USP5, SNRPA1, SNRPD3, BUD31, SNRPB2, XPC, SF3B2, SF3B5, FN1, PPIL1, CPSF6, TTN, POLR2A, PRPF6, SNRNP40, DDX56, SNW1, SNRNP200, SF3A1, SNRPF, PRPF8

Column: NIHMS63419-supplement-Supp_Info.pdf-37-Gene_ID
Caption: irradiated cells while abundance of U1 and U4 snRNP-SFs was not significantly affected (E.D.fig1d; **S.I. table1**)
Genes (40): BFAR, C6orf136, AKAP10, BPNT1, ARFGEF2, ARHGAP12, CAMLG, RITA1, ANKRD17, ABCA1, DMAC2L, ACTN1, CAMTA2, ACLY, AGAP1, AGO1, ARHGEF11, ATG10, ARID1A, ACAD10, ATXN7, ATF7, ATG16L1, BRAP, CBFA2T2, MIX23, BAG4, ARV1, AP4M1, ANAPC1, ARIH1, BLZF1, BOC, CAD, AFTPH, ANAPC10, CARF, ASPM, AGFG1, ANKRD28

Column: NIHMS63419-supplement-Supp_Info.pdf-38-Gene_ID
Caption: irradiated cells while abundance of U1 and U4 snRNP-SFs was not significantly affected (E.D.fig1d; **S.I. table1**)
Genes (42): CFLAR, DDX6, EHMT1, CKAP2L, EI24, CSTF3, DCAF10, DPP8, DHX57, CUL2, CPT1C, DLGAP5, CDK5RAP2, CMC1, ENTPD6, CHTOP, CNTNAP3B, ELK4, DCAF5, DIABLO, COL6A3, CDK17, DSTYK, RIGI, CYTH1, CEP63, CDYL2, CDK19, EML4, DRAM1, DNAJC16, DCAF8, DET1, CDAN1, DAG1, CYP20A1, CEP78, CEP164, DUS4L, DNMT3A, DHX35, DENND4B

Column: NIHMS63419-supplement-Supp_Info.pdf-39-Gene_ID
Caption: irradiated cells while abundance of U1 and U4 snRNP-SFs was not significantly affected (E.D.fig1d; **S.I. table1**)
Genes (42): RUMY4, LRRC23, LPIN2, GOLT1B, ESF1, KIAA0753, FGF5, JMY, FBXO27, INPP5B, HACL1, POFUT3, MARF1, EEIG1, GMEB1, RIC1, HSCB, LEF1, GON4L, KLHDC4, GNB1L, ILF3, GABPA, HECA, FKBP15, GSE1, ETV4, HERC4, FBXO28, ERI3, LARS2, FBXO11, LDLR, HSF2, IGF2BP3, IDE, IMMP1L, HSPA14, INPP4B, GOSR1, IFI44, HNRNPA1L2

Column: NIHMS63419-supplement-Supp_Info.pdf-40-Gene_ID
Caption: irradiated cells while abundance of U1 and U4 snRNP-SFs was not significantly affected (E.D.fig1d; **S.I. table1**)
Genes (45): MTMR12, PCGF6, OSBPL2, PEX14, MZF1, MBNL1, ORC4, MRPL22, LSM1, MLXIP, PAQR6, PDHX, PATL1, MTR, TENT2, PEX5, PEX3, MED13, MTMR6, MBD1, OSBPL11, METTL16, RIOX2, PCNX1, PDE8A, MTERF3, MELK, MADD, NOX4, NUFIP1, MLX, MPPE1, MTOR, MITF, NAPB, MYO10, NHLRC3, MAP4K3, NCAPD3, NFYA, NUP98, N4BP1, OSBPL5, MRTO4, MAP2K4

Column: NIHMS63419-supplement-Supp_Info.pdf-41-Gene_ID
Caption: irradiated cells while abundance of U1 and U4 snRNP-SFs was not significantly affected (E.D.fig1d; **S.I. table1**)
Genes (41): RFWD3, RPAIN, POLM, PLAGL1, RNF115, PTCD2, PHF8, RBMS2, PHKA1, RPS6KB1, RBM28, ROCK2, RBM5, RGS20, PHF20L1, SAMD4A, PHACTR4, PPP6R3, RHPN1, PTPN13, PHF7, REV1, RPP14, RXRB, PKN2, RIC8B, SBNO1, PUM1, PPHLN1, POLR3E, RBM27, PROSER1, RPRD2, POLB, PRKCA, PPOX, POLR2D, RAB8B, RABEPK, POLR3F, RECQL4

Column: NIHMS63419-supplement-Supp_Info.pdf-42-Gene_ID
Caption: irradiated cells while abundance of U1 and U4 snRNP-SFs was not significantly affected (E.D.fig1d; **S.I. table1**)
Genes (40): THAP5, TENM4, SNX17, SIPA1L3, STX18, SLC33A1, SIN3A, TLK1, TATDN3, TMEM53, TMEM131, SLC12A6, SPEN, STX3, SPOP, SLC7A6, SETDB1, TATDN1, SCFD1, TBC1D15, STYXL1, DENND2B, TAB3, TMEM25, TAOK3, SLC18B1, SPECC1, SLC38A2, TJP1, SLC25A12, SYNRG, SHROOM3, SIRT3, SLTM, TFPT, THUMPD2, WHR1, TEP1, SPAG9, SLC25A43

Column: NIHMS63419-supplement-Supp_Info.pdf-44-Gene_ID
Caption: irradiated cells while abundance of U1 and U4 snRNP-SFs was not significantly affected (E.D.fig1d; **S.I. table1**)
Genes (44): CREBZF, BRD8, FLNB, G3BP2, GTF3C2, SUGCT, DTYMK, DMAC2, GGA3, ATRIP, HNRNPDL, IL1RAP, AURKB, CREB1, FDPS, CCSER2, EIF4G1, MTNAP1, EXOSC9, CSNK1G3, ASNS, HDAC7, CD44, ADGRG1, FAM86B1, CDCA7, HERC4, BTN3A2, ECT2, DMD, IKBIP, GEMIN7, FGFR1OP2, HINFP, HAUS7, CACFD1, FHL2, CYLD, EPN2, HIRIP3, GALNS, CDK10, ERP29, TMEM263

Column: NIHMS63419-supplement-Supp_Info.pdf-45-Gene_ID
Caption: irradiated cells while abundance of U1 and U4 snRNP-SFs was not significantly affected (E.D.fig1d; **S.I. table1**)
Genes (41): PPP3CC, NMRK1, LYRM1, MORF4L2, LARP4, NT5C2, LRR1, PLXNB2, SLC66A2, MFF, KXD1, PRORP, MAP4K4, NABP1, NF2, LGMN, PHACTR2, PI4KB, LETMD1, NFAT5, PIP5K1C, NIPA2, MPDZ, PRR16, MAST4, LOXL3, PAX8, NUBP2, MBD1, PRMT7, NOSIP, MTO1, MYO1B, PSMG4, PPP1R9A, LRRC42, LRRCC1, MRPL10, METTL15, MECOM, PLEKHA5

Column: NIHMS63419-supplement-Supp_Info.pdf-46-Gene_ID
Caption: irradiated cells while abundance of U1 and U4 snRNP-SFs was not significantly affected (E.D.fig1d; **S.I. table1**)
Genes (38): ZNF706, SPECC1L, TPM1, TCF7L2, UBP1, ZNF260, SRSF3, STK40, ST6GALNAC4, RPAIN, ZFAND5, ZNF195, TACC2, PTPN2, SMTN, PTPRA, SLC35E2B, TGFBR2, RHOT1, RCC1, R3HDM1, REPIN1, ZNF419, USP10, R3HCC1L, RWDD1, RTN2, ZNF83, ZNF23, TRIM33, SPIRE1, RTCA, UPP1, TGFB2, SOCS4, USP3, WASF1, USP33
